Gene lists read by software from the paper's tables and supplementary files (Rummagene). Names were converted to human gene symbols, whatever the organism studied; row order is not kept.

Genes (24): NCBP1, CYFIP1, EIF4G3, AGO2, NSUN2, EIF3D, DCP2, METTL1, LARP1, NUDT11, EIF4E3, IFIT5, SNUPN, NUDT3, NCBP2, NUDT16, DCPS, WDR4, EIF4E2, EIF4E, NUDT4, LSM1, GEMIN5, NUDT10
Column: 12885_2023_11012_MOESM1_ESM.pdf-0-gene
Caption: MDA-MB-23**1**  Additional file 1: Supplementary Material S1. The primers sequences (5’-3’). Supplementary Material S2. Expression of 24 m7GRGs in RNA-seq. Supplementary Material S3. The changes of DNA methylation in 18 m7GRGs. Supplementary Material S4. Cluster results of TCGA-BRCA queue. Supplementary Material S5. DMFS (Distant metastasis free survival) curve of AGO2, EIF4E3, and EIF4E. Supplementary Material S6. C index of nomogram. Supplementary Material S7. The expression landscapes of AGO2, EIF4E3, DCPS, and EIF4E in different cell lines based on the CCLE database

Paper: PMC10288749
